Source: Rummagene, which extracts columns of genes from supplementary tables. Genes are given as human symbols even where the study used another organism, and not in the table's order.

Genes (177): SCN1A, POSTN, BIRC5, SIRPA, SNPH, KRT19, LRRC32, TGM2, ANKRD1, TNNT1, CENPF, WNK4, ECM1, RRAS, LUM, NEXN, PDGFRB, TICRR, SLC9A9, DKK2, RFX4, MYBL2, TP53I3, ITPR2, ADAMTSL4, HTR3A, DLK1, ETS1, COL1A2, ZCCHC3, NLRP2, TMEM74B, CCN1, THSD4, PDGFA, BGN, MBTPS2, PDGFRA, TBX20, ATP1A2, TLL1, SLC39A8, TWIST1, CCN2, NIBAN1, SVEP1, C20orf96, NRN1, S100A6, HS6ST3, IGFBP7, LHX1, UNC5C, ILDR2, LRRC7, MYOCD, ITGA1, C1QL3, S100A16, FOXC2, DDC, EBF4, TCERG1L, GCNT4, NSFL1C, COL8A1, SLC4A10, MYL11, NKX2-2, GDF7, EMP1, DDRGK1, DNAJA4, SERPINE1, LDLRAD4, PEAR1, RRM2, KIF23, FOXC1, TSPYL5, SYNPO2, ARSJ, SNRNP25, TAGLN, MID1IP1, ADM, ELN, SLITRK4, ZNF835, ADAMTS2, CPXM1, DOK3, TNNI1, HOXC8, SPRY1, KIF18B, ACTC1, MMEL1, KIFC1, VASN, ADGRV1, MYL1, LIMS2, HMCN1, COL6A2, MYL4, IL32, PAQR6, SOX14, MMRN1, DHRS3, ST3GAL1, SLC24A3, SRPX, MYH3, MED18, PCDHGB7, SH3RF3, DES, COL3A1, EPAS1, LOX, TOP2A, MAP3K7CL, ASIC2, TGFBI, CAPN6, CLMP, NNMT, ACTA2, FN1, COL4A1, SLC39A4, FOXA2, DPP6, BMP2, SIM1, KCTD16, ALPK2, GNAT3, MYBPC1, CAVIN1, PXDC1, XIRP1, GRM8, PHOX2B, MKI67, MAGEH1, SOX2, LRRC61, CRABP1, RGS5, TNR, CD248, FRAS1, ENPP2, FANCI, COL4A2, CCBE1, CDH23, EDN1, SHISA3, JPH2, DCN, VGLL3, NPPB, S100A11, COL1A1, CSNK2A3, EHD2, CYBRD1, UBE2C, BST1, TBX2, GADD45B, ITGB3, SPX
Column: 40246_2023_543_MOESM6_ESM.xlsx-ALS_crispr-Disorder
Caption: with the conditions under investigation are summarised in Additional file 5, while Additional file **6**  Additional file 6. Complete results of differential expression analysis with the T2T-CHM13v2.0 assembly including genes, which were only discovered using the GRCh38.p14 assembly

Genes (1128): SPAG17, ZMYND19, PHB1, DCXR, FEZ1, PCDH9, CD320, LYPD1, NBEAL1, DDX49, POLR2L, IRX2, IQGAP2, LPP, TUBB4A, NANS, DYNC2H1, UQCRHL, SF3B5, MYO5C, NAV2, SMIM18, RABEPK, BEX2, DONSON, DNAJC12, KMT2D, NOTCH1, PRDX2, STOML1, RPL12, NADK2, PLAGL1, WNT5A, NDUFS8, VPS13B, PWWP2B, TTC9B, HINT1, LSM3, SLC2A12, PFN1, SERF1A, JPT1, ZNF846, COL27A1, ALMS1, IFI27L1, STON1, SENP7, RPUSD2, ARGLU1, HIPK3, RNF5, CALB2, CCDC184, NBPF19, NDUFB10, DIP2A, NEK9, HBEGF, CFAP251, HSPG2, FAR2, NSG1, ATP5MF, FAT1, MAF, PTMS, ATP5MK, CHGA, TMEM120A, CFAP65, MYO15B, FAR1, HOXA3, KDR, FBLL1, MRPL34, MMP24, KGD4, S100A10, KIF27, APBB1, VGLL3, NXT1, METTL26, NDUFS5, POLI, HAGH, COX6A1, ADAP1, PSMB3, GK5, NDUFB11, OLFM2, IRX1, DBI, DENND11, MRPL32, SRRM2, WDR74, C13orf46, ANKFN1, APBA2, RPS19BP1, VPS72, SLC45A1, RPS13, ASPM, HELZ, USF3, VAX2, CNTRL, RYR1, CFAP46, BZW2, RCOR3, FAM241B, RABAC1, TNS3, CEP97, PSMB4, RPS27A, COX7B, CCNL1, CFAP47, SAMD14, UBL5, LRRC61, SPEN, RRM2, ACAP2, ARL6IP4, FLNB, GFUS, CEP126, LOC124904395, HEG1, TXN, PROSER3, CUEDC2, TTC6, MARCHF2, AASS, PYROXD2, NDUFV2, PGK1, PRC1, RTN2, PDXP, ZNF721, LRGUK, RPL35A, ZNF518A, TOMM7, SOX2, RPS19, POLR1H, RPL37A, CA10, NDUFS6, PARD3B, RBMS2, ZNF621, CHD2, XRN1, PCDHA4, MRPL33, KREMEN1, FLYWCH2, RPS21, STEAP2, CFAP69, DNAAF1, SYN1, VWA5B1, LRP3, CNRIP1, ATP6V1G2, PLEKHH1, GTF2A2, WDFY2, RFX3, COX14, NT5C3B, ZBTB37, UQCRB, LOC124901232, RAC3, PDPR, ZFYVE16, TACR3, CFLAR, EMP1, ARHGAP42, SYP, SDHAF1, PCDHB16, TUBB2B, SRGAP3, ATP5MJ, VAT1, DNHD1, MGA, SCN1A, CAMK1, TBCA, COX7A2, RPL24, MPHOSPH9, RBX1, SHISAL2A, CECR2, HRH3, UVSSA, VWA5B2, ARMC2, OST4, NSG2, S100A13, ACKR1, GUCY1A2, MED12L, RNF181, MZT2B, PRELID1, PFDN5, MDM4, RPL38, ATP6V0B, SERPINI2, NABP2, LRRN3, AGO3, EP300, CNPPD1, GOLGA6L4, ATP5PD, GPRIN1, PET100, UQCRC1, PHLDB2, ADCK2, RUVBL2, COPS4, TEP1, MGST3, P2RY1, RPL36, SLC25A26, MRPL55, LOC124900940, REL, IAH1, CFAP44, RPGR, TRIR, FREM2, SAMD11, PLXNA2, OCLN, ZC3H12C, EPPK1, PPP1R14B, PTGES2, CEP83, SEPTIN10, TIMM17B, NDUFB2, NCAPG, CTDSP2, MTR, RPL19, SLC18A3, SRGAP1, TTLL9, MRPL36, DCTPP1, TENT5A, CLIC1, RBM24, CSAD, ATP6V1F, PFDN6, UBL4A, SYNGAP1, FRMD4B, ROMO1, PODXL2, EIF6, NME1, UQCC5, FAM227A, RPS29, NDUFA12, PSMA7, RIC8B, SCUBE1, CORO1A, TMEM67, RPL10A, PIDD1, KANK1, MRPL13, KIAA1671, GOLGB1, GRWD1, PELI2, ATP5ME, PGAM4, TMEM208, BSG, EDF1, COL5A2, GCC2, CEP112, GPX1, TAGLN3, LAMB1, MRPL21, QPCT, DCC, TMEM176B, ADD3, POLQ, LOC124907841, PTS, CENPF, GALNT9, CCDC85B, PAN3, PRDX5, CHAC1, RPL18A, UBA7, DSC2, TRIM56, RPS3A, SLC25A27, GUK1, CCDC93, SS18, ARHGEF10, NOTCH2NLB, FZD3, RAB3A, ANXA2, MYL6B, MINDY2, SZT2, PYCR1, AP1S1, MTX3, ENO1, ENOSF1, RHOJ, CFL1, DNAH12, DNAH2, ATOX1, REM2, PSD, SEZ6L2, SDC1, NHP2, LRAT, ST6GALNAC5, ELOB, INTS3, BOLA3, UQCRH, RIF1, HIPK2, SLC16A9, MRPL48, TIMM8B, CTU1, SYNE1, SHROOM3, KIF14, DSP, ATXN1, CIAO2B, DENND5B, ZNF789, SYT3, SMAD3, DRAP1, FAT4, SELL, PPA1, NPAS2, ANKRD36B, GLIS3, FGF13, CD2AP, ATXN7L1, XPO1, ZFHX4, NCAM1, YAP1, LAMTOR1, FHIP1A, ITGAV, C6orf118, CKAP2L, NKTR, TPGS1, CCDC191, CLTB, SLIRP, GDI2, PTPA, TKT, MCCC2, CEBPZOS, DDX17, FIS1, TRDMT1, AHCY, LY6H, PTCHD4, CYP26B1, TUBB3, LAMTOR5, ARF5, SNCG, UBE2M, GPX3, G6PD, HOMER3, DNAH9, ALDOC, CAPNS1, SNRPB, DIRAS1, KCNAB2, DOCK1, ANKRD10, WDR90, ZNF587, NDUFB9, TTC28, SPDYE2, DKK2, CRH, MRPL1, SHH, SPATA13, COPE, CCDC14, HTR1E, CCDC124, SPEF2, PCSK1N, NDUFB7, POP7, ETFB, ALG10B, PSEN2, TTLL3, AEBP1, PCDHGA10, MAPK8IP1, LAMA5, FKBP1B, RPL31, ZNF417, ZNF605, SEMA6B, DUSP2, SOX6, LIN7B, FSD1, HIF3A, LZTS1, TP53INP1, DCHS2, RPL26, SLC25A33, BTBD6, CYC1, TMEM176A, PTMA, BEX1, RAB40C, PREX2, SLC5A9, RPS5, LRATD2, LIPG, BRSK1, CNTLN, KNL1, FAM131C, FTL, FNBP4, F12, GOLIM4, DPY19L3, AMPH, DACT3, MAML2, RALGPS2, MACF1, CFAP54, IFI27L2, ZDHHC21, DENND4C, TMEM266, TALDO1, MOB1B, ACTR1A, SV2B, UBN2, GET3, AGO2, TMEM86A, AP2S1, CHCHD10, COL4A5, SLC60A2, TUBA1B, NHS, MYL6, GAP43, CELSR1, PEAK1, ANKRD36, SALL4, SHD, RPL27, SPATA6, IRS1, DCDC1, L3HYPDH, BTBD19, MANEAL, ZFP36L1, PRPH, GABARAP, FLAD1, ZNF891, CDK6, CHST8, MED14, POLR2F, KCNIP1, RPS17, CHMP5, CCT7, ASXL2, PARD6A, GIPR, SSR4, UBL7, PKD2, NOP10, PLPPR3, CDK5, CREB5, PCP4, FKBP8, ITPR2, ERV3-1, TPI1, BUB1B, CDC34, TMSB10, UBE2T, ANKRD36C, ZNF226, MYG1, TENM2, ISCA1, LYRM4, DNAH1, PLEKHA5, ZNF221, ECEL1, RND2, PLEKHH2, MICOS13, TLCD3B, REST, UBE2QL1, RPS27, TUBB, USP43, KIAA1958, PURB, NFIA, ZNHIT1, LOC105375112, PCDHGB5, SLC8A1, FBXL7, AIP, NDUFA8, ARF3, MTHFD2, LRRC20, GLRX, MYL12B, DCTN3, WNK1, UBE2S, IMP3, SPON1, ZNF229, ADAMTSL1, C1QTNF4, RREB1, NFU1, CIAPIN1, GAPDH, GADD45G, PGAM1, WDR25, CTSB, SLC5A3, COX6B1, BOLA2B, MLLT11, ATCAY, PSMB7, DOCK5, DLL3, NOM1, SON, SMG1, ZNF516, SERF1B, DIO3, BAD, PHYKPL, MRPL27, CFAP91, SETD5, ALKBH7, MRPL54, MYO10, PIN1, HDDC2, CMSS1, IQANK1, ENC1, GPR135, NHLRC2, EIF5A, SDR42E2, TARBP1, S1PR3, ITGB8, TSTD1, EEF1B2, NDUFS3, GSTM3, BOP1, NUSAP1, GRIN2A, NPIPB3, PSMD8, DYNC2I1, NDUFB1, NBPF10, VWA3A, POU3F3, SCAND1, ATM, FOSB, MZT2A, POLR2I, DMAC1, MYSM1, TMSB15A, SATB1, PKN2, DCDC2, AFF1, MRPS23, REEP3, TROAP, ZNF771, RBBP6, ATP11B, GALNT14, LRRC7, MBD6, NAA38, SELENOM, TMX4, SST, ACACB, SSNA1, VWA1, PROX1, PHF10, DGCR6, SP1, WHRN, ZDHHC11, RPL8, HIPK1, DNAH11, MRPL12, COX5A, TMEM160, FMNL2, CLIP2, NKX6-2, SMIM10L2B, RNF38, LRP2, FLOT1, STX8, STMN2, OBSCN, TMCC2, LRRC2, POLR2K, RPL32, ID1, LAMTOR4, TBCB, UCHL1, MRPL52, CNTNAP3B, CDHR3, GLI3, MRPS11, ETNK2, LOC124908081, ATAD2, GSTP1, SNX19, CD46, HECW2, NOTCH2, SMC4, SH3BGRL3, SHLD1, ZNF334, GPI, QSER1, ZBED6, HMOX2, SNRPD2, NAIP, NICOL1, CFAP100, STMN4, YIF1B, FOS, CUTA, SACK1H, SPOCK2, LAGE3, CFAP70, CRYBG3, NDUFAF8, CST3, SLC25A11, KRABD2, NPIPB11, MLLT6, NDUFA13, SREK1, ACOT2, OAZ1, RPL35, POLE4, NKD1, NTHL1, PRKD3, SLIT2, PTPN14, PTER, RPL41, NDUFAF2, FAM111A, ATP6V0C, ATP1A3, ZKSCAN1, NBPF26, REPS2, FOXM1, NSDHL, ZMAT1, SMDT1, APRT, MIEN1, ERMP1, RBM43, TEAD1, ALAS1, HS6ST1, NLE1, CFAP157, RIMKLB, OCIAD2, ELAVL2, ZNF780B, NTMT1, ITSN1, GABPB2, RSL24D1, EFCAB14, PPFIA3, BTAF1, CENPV, ENHO, ZFPM2, B3GALT5, FBN1, SUSD4, PMM1, POU3F1, EPHA4, ADGB, BAG1, MIPOL1, BMP3, EIF3K, SUCLG1, DNAJC15, ARHGDIG, AKR1B1, CDH7, TRIM22, TCF25, EHD1, CCN1, RAB5C, PSMA6, CREBZF, NOSIP, MCM8, REX1BD, IGSF9B, CRMP1, DDR2, DEAF1, TBPL1, TUBA1A, ARMCX1, CNTNAP3, ADAMTS9, GBX1, NEDD8, DPP3, DYNLRB1, ZFP28, MDH2, RPS9, LBH, SEC11C, PHLDA3, FAM89B, FIBP, EEF1A2, MACROD1, CHCHD6, CLPP, DNAH5, CFAP43, COL26A1, C1orf122, PHPT1, EPHB1, TRERF1, NLRP2, PPP1R9A, NDUFA3, CAT, CSPP1, RPL39, WDR35, ACHE, VBP1, POTEF, ECSIT, HYDIN, RFX4, PTPN13, PSMB5, AHNAK, RPS24, NAA10, SERTAD2, MPDZ, ATP6V1E1, SHF, ADAMTS18, COA3, COXFA4, TXNDC17, MPPED2, LOC122539214, LRRC58, MED31, PIK3C2A, SASH1, RPL9, KCNF1, EFHC1, ZSCAN23, RPS2, HS3ST3B1, FAU, MC4R, TEKT2, RPL34, RNF213, ZMAT5, LATS2, EGR1, BAZ2A, PKM, DTD1, LRP2BP, ATXN7, CIMIP5, THY1, POLR1D, PHC3, LSM10, IER5L, COX7C, FRAS1, ANLN, UQCC2, DNAH7, NR2C2, RPS26, TRAPPC5, ATP5MG, MKI67, MRPS12, LSM7, OTUD7B, GOLGA6L9, MCRIP1, GLRX3, INTS6L, COL21A1, COX5B, MEGF10, FAT3, ZNF714, ZNF37A, PARP14, MTLN, BNC2, GFRA2, CCDC167, SLC16A12, UBE2E3, PPP1R18, ATP5PF, MAN1A2, DGKH, BANF1, ARMC6, SF3B6, VPS13C, GNB2, BBLN, NDUFA2, ZNF558, NEK5, KLHDC3, INAFM1, FNDC3B, ZNHIT3, RPS15, AURKAIP1, GDAP1L1, TGFB2, DTHD1, ZBTB7C, ZC3HAV1L, ATP5PB, EIF2AK2, PCDHGB4, MTCH1, PDE1C, UQCR11, SPINT2, ZNF502, EVC, TMA7, COX4I1, CHD7, DPM3, TMED3, CD109, RIMS4, COX8A, SNRPG, TWF2, CIB2, DYNLT1, COX6C, DYNLL1, ADAM9, DNAI1, KIF23, ZNF501, NEK10, MRPL41, TMEM258, ELK4, KMT2C, PTPRM, SYDE2, GADD45GIP1, ADGRV1, GATAD1, MAPK15, F5, PIEZO2, NDUFA1, ATP6V0E2, STMN1, TUBB2A, ATP5PO, SCRG1, ZNF880, PAXX, ROCK2, RPP40, TMEM63A, KIF11, RUNDC3A, VPS37D, ACOT7, PAFAH1B3, BCO2, RGS2, SPATA2L, CCDC40, NDUFA6, ATP5F1D, LARP6, C1QL3, GPRIN3, RNPC3, PLXNC1, MUC4, CCDC39, ACTL6B, CCDC57, DMXL1, C12orf57, ATP5MC3, SNRNP25, DZIP1L, CHD6, STMN3, AKAP9, NDUFA11, NFAT5, MLX, TOP2A, MRPL47, MAML3, GXYLT1, TSPAN13, CARD19, CYP2D6, LRP6, SPINK6, RIMBP2, UBA52, COPS9, TCEAL7, HDAC5, UQCRQ, CNST, PAXBP1, SVOP, BPTF, ZNF326, HOXB3, KCNN3, TXLNB, ATP5F1C, MSI2, COX17, VANGL1, CAPS2, CARD14, ZNF608, FABP6, RALGAPA2, NDUFS7, INTU, STARD9, SNU13, LMLN, HDHD5, RPL30, LCMT1, RPL15, DNAH6, CUBN, CISD1, MSRB1, NDUFAB1, TRIM66, PLEKHG1, BEX5, STARD10, H2AC25, ANAPC11, SELENOW, PARK7, PDE3A, SHCBP1, IGFBP5, TFPT, NDUFA7, FRYL, AFDN, LRBA, RAB5IF
Column: 40246_2023_543_MOESM6_ESM.xlsx-ALS_mn-Disorder

Genes (1106): NUP37, ANXA3, CFAP69, PCDH11Y, ENDOD1, PRKCE, PRKAR2A, PRKACB, CPNE9, NRIP3, COL5A1, KCND2, UMPS, MBTPS2, CLTB, UNC13A, CCNB2, FAM174A, TOX3, SELENOI, OPCML, EFR3A, SOD2, FRMD3, TK1, ASB15, F10, ABLIM1, TOP2A, NUF2, MMD, DSP, HOXD8, GJA1, VIM, PCSK1, RASGEF1B, NOL3, H4C3, SST, CSRP2, JADE2, RFC4, SLC45A1, HNRNPA1L3, EML2, RNF125, CYP27C1, C21orf58, HLA-E, RPS4Y1, DACH1, RUNX1T1, SV2C, GDPD5, SPRING1, PDE1C, CCDC80, POC1A, CKS1B, RIMS4, DYNLT3, TMEM175, DBF4, MCM10, LOC124906647, TCF20, PDPN, SLC1A1, BDNF, PTPRH, POSTN, IGFBP6, SPRYD7, SLC6A17, ECM1, ORC1, MAP3K21, RIMS1, TPRG1, DCK, SEC14L6, APBB3, FAIM2, RPS6, YEATS4, APBA1, KIAA0930, ASPM, SRXN1, CDK2, CDKL2, MEGF11, VSNL1, MXD1, GMPS, HELLS, FBXW4, CHCHD5, IL7, SLC8A3, FSTL4, ECT2, CDK1, MUC3A, COG1, DDHD2, LITAF, SKA1, RGS7BP, KIF20B, SPOCK2, RNF207, FRRS1L, ZNF611, PBK, SUSD5, GPR158, ZNF208, DPM3, PFKP, SUSD1, RRM1, SHANK1, RAB3B, CTSC, IL1RAPL2, NPTXR, LIN28A, RAD51AP1, PXDNL, RASSF8, EPHA7, SLC30A4, DGKZ, CEP152, ZNF93, AGAP2, GPX8, LUM, HACL2, ADAM22, NDRG4, NUDT1, SERPINB9, CA13, HK2, CHGB, PPM1H, KIF18A, CORO6, CFAP210, P4HA1, IRX2, PREPL, TP53, LOC124906869, H1-3, TRIP13, FTCD, TMEM63B, AMZ1, TTBK1, TRIM59, SFMBT2, STC1, PLGRKT, MARCHF1, TPD52L1, MAP3K9, MAU2, BCL11A, TPPP, SLC2A6, INPP4A, TTC39A, RNF187, GPRIN2, ERBB4, CD99, SEZ6L2, SLC6A11, CCNA2, MAN1B1, TPD52, HTR2C, DUSP22, PRR27, RSPO2, INPP1, ZFP41, CENPE, ANO3, NUDT22, CCDC169, XKR9, DDIAS, SNIP1, GMNN, ANKFN1, ELAPOR1, CCDC77, PIN1, PRC1, ANP32E, GOLGA3, USP12, FMN1, LOC124906092, NEK2, KIF23, SYT16, PDZD7, DYNC1I1, MBLAC2, ARL10, HAT1, FBLIM1, SNX10, NIPAL1, LGALS3, MIS18BP1, AMPD2, EZH2, ANKRD52, NRG1, FOSL2, H1-2, SERPINB8, ZNF816, NECAB3, SLC7A5, ZFYVE28, PPP3CC, PRUNE2, ATAD2, PKD1, ABCB9, CAMK2N1, NKX2-1, SYNGR3, EHD1, TNK2, CSMD1, NDST3, KIF4A, MAPK8IP2, RTKN2, SKAP2, GAD1, NEIL1, KIF22, H3C3, SHCBP1, MAST1, CLEC16A, CACNG2, RAI2, LRR1, CENPA, SERPINE2, PCDHA2, BMPR1B, OSBPL5, KCNJ3, KLF6, SYPL1, CDKN3, POU3F3, LZTS3, ZNF385D, KCNJ2, HOXA1, HES5, RETREG1, BEX5, HMGB2, RFX4, H2AC14, IGFBPL1, PDK1, IRX5, IQSEC3, NMT2, SPOCK1, CEBPZOS, CPT1C, UNC5C, SLC7A8, PRR5, ZNF785, RGS4, PSRC1, DDIT4, C22orf23, SOX9, PLCG2, ATP1B1, ADAP1, USP44, CNTN1, EXOC8, RNF38, RBFOX1, MAD2L1, LINGO2, TPI1, NPIPB15, SAC3D1, CPLX2, TMX1, HYAL2, RGS11, PELI2, VEPH1, ESRRG, SNX9, LSM11, UTS2, CPS1, LHX8, CENPH, CACNB1, OPRL1, PLPPR1, TUBB6, H3C11, PNPLA6, RNF175, NCAPG2, HDAC5, HES1, KCNH2, TNFRSF21, TMEM106C, WDR31, DLGAP5, SDSL, ARHGAP22, DNAJA4, ETNK2, KATNAL1, GPNMB, CRPPA, DOK6, DGCR2, FZD5, AKIRIN1, RBFOX3, PTGER3, PPP3R1, GNAI2, KCNIP4, ADPRHL1, SMIM10L2B, LOC124904395, HAP1, ZNF160, TROAP, SLC16A1, HIPK3, ABLIM3, KCTD20, ASF1B, PRIM1, KIF20A, CASP6, FGF19, BORCS7, F2RL2, PCDH10, DOC2B, NHLRC2, CDC50A, LOC124901689, MTHFD1, SURF6, GPR3, KIF14, FAM50A, JAM2, BEND6, LRIG1, TCEAL6, CXCL14, USP27X, AKR1C3, CPEB1, CNST, EPB41L1, PCDHB5, IRX6, NDE1, KCNJ6, CDH12, NGFR, STAT6, GABRB1, ANKRD29, ARMCX3, PAPPA, FAM163A, NT5C1A, PITPNC1, NEFH, WIPF3, DOCK9, E2F7, ARL6IP6, ELL, MARCHF11, CENPI, EDNRB, PLCL1, BIN1, NPR3, SH3KBP1, IFITM3, PROM1, BTBD8, LOC124906397, HLA-DRB1, RFPL2, SNRPB, TES, GTSE1, MOCS3, MNX1, PCDH18, GABRA2, CPEB4, C3orf18, AMIGO1, PDE11A, TAF1, SYN1, EGR1, ATF3, HRK, TMTC1, MATCAP2, HNRNPA1, FOXM1, SEMA3E, ASPHD1, NALF1, CAMK2B, CACNA1D, PEX5L, UBL3, CTNND2, GNB5, MECOM, GNG11, NHSL1, CZIB, DNAH10, CDCA8, SEPTIN4, AMER3, ANKRD13D, C12orf76, APBA2, PTPN5, CPEB2, MFAP2, ACKR3, NYAP2, ZNF726, VAPB, DSCAM, FHDC1, LYNX1, TEAD2, SORL1, DCLRE1C, ACSL6, MYRIP, STK33, TRIM67, OTUD1, ECEL1, STAR, NTHL1, RAB6C, LRRTM4, PPP2R5B, HOXD1, PNPO, ATP2B3, MX1, CIMIP5, AURKA, SPC25, PAQR3, HIVEP2, ABCB1, DAB2, ZDHHC11, LRP2, BICC1, SESN3, IQGAP3, ABCA3, PRDX4, FLOT2, KCNAB1, L3MBTL1, TENT5A, ATP6V0C, GFPT1, USP28, NPTX1, FRMPD4, BRIP1, CNTROB, PLCXD3, POPDC3, HCRTR2, LOC124907782, BARD1, ZNF681, SLFN5, CYP26B1, CENPN, PIP4P2, ACTL6A, KIFC1, FTSJ3, ANK1, ELOVL2, SIAH3, UHMK1, ATP6V1C1, PTGFR, OSGIN2, GTPBP3, ARHGEF39, TPX2, DSCC1, ADCY8, ZPLD1, PEDS1, SFXN3, TMEM209, TMEM196, STMN4, KCND1, SNRPA, PCDHB15, ACHE, SGCD, RNF212, FAM219A, VAT1L, CACNA1B, TBC1D9, NIPA1, ZFAND3, ELMOD1, GLIS3, PPP2R2B, SNPH, NEFM, NBPF3, MROH1, TGIF2, ARFGEF2, BRCA2, PLK3, TMEM132A, CDYL2, ZNF483, GPD1L, SLC4A3, H2AC20, PTP4A3, TBC1D10A, UACA, ZCCHC12, MIIP, LOC124900631, DIAPH3, H2AC13, EMB, CARMIL3, GOLIM4, ALCAM, GABRQ, HOXD3, QTRT1, AGAP3, GRAMD1A, ME3, PTTG1, CDH18, MPV17L, CALCA, CENPM, BRSK1, TMEM18, ANKMY1, ZFP36L2, RNASEH2A, IFFO2, SPTB, SPMIP5, ARHGDIG, FEM1C, RCAN3, PPP1R13B, ASGR1, IGFBP2, SALL4, NASP, DLC1, PCNA, AMER1, VCAN, PDYN, LAMB2, LINGO1, ANKRD46, HJURP, SHC4, SUCLG2, ZNF600, DCAF12L2, NCAPH, CYTH3, ZNF230, MMS22L, WDHD1, RRM2, DAGLA, NCAPG, CTNNBIP1, SNCG, BOD1L1, CCNB1, MKI67, ABCA2, NCOA7, LOC124906874, TTC9, POLE2, TNFSF13B, B3GNT2, FOXP2, QRICH2, GEMIN4, PPP4R4, RESP18, INPP5F, RAB3C, BICDL1, PNRC1, RYR3, SFRP2, PPP2R2C, BUB1B, CDC45, TCP11L1, RAPGEF4, IMPG2, ENHO, SOX6, DIPK2A, SLC44A5, UBXN6, AMT, DTYMK, TNFRSF19, BIK, CTIF, TCF7L2, CACNG3, ISL1, SNX5, EIF4E3, UTS2B, ONECUT2, TXNIP, MCM7, CADPS, RAB6A, GABRA1, GCNT2, ZDHHC14, ALDH1A2, RDH13, FAAH, EBF3, QSOX1, SLC1A4, PDLIM5, PDZD8, FSTL1, ARHGEF17, SLC17A6, ZCCHC9, MTFP1, GPR50, PDLIM1, TMEM74B, CHRM3, SPC24, CCNF, RBL1, KLHL18, DNER, MGLL, TIMM44, FAM131B, KRT10, FNDC9, ZBTB7C, ONECUT1, YAP1, TRIM4, CLSTN2, ADCY3, ATP6V0A1, ASAP1, NEFL, CPVL, RASGRP3, DRD2, COL2A1, ADCY1, STX3, RPL22L1, SYNE2, SYT3, CIMAP3, SORCS2, GPR26, ATP6V1E2, CHRNB4, CDCA7L, IDS, CALU, CDHR1, ESCO2, ZNF732, CENPO, ANXA1, MCM3, TMEM8B, LIN7C, KIF15, LOC124904077, CREG2, SLC25A16, REEP2, FBXO5, BEGAIN, PLA2R1, PARM1, HOXA4, ENO1, CCDC150, PHLDA2, SGO1, GAB2, EBF4, FBXO44, ATP2B2, NOS1, BCL11B, ANKRD30B, ATP13A2, ACSL4, TRUB1, SNAP25, CALCB, NAPB, MYO5A, NAP1L5, H1-5, BIRC5, MELK, MOSPD2, FGFBP3, RBMS1, GALNT9, UPP2, DIRAS3, RUNDC3B, CLUH, ARMCX1, PCDH19, GPM6A, SKIDA1, PDZRN4, H3C4, PABPC1L2B, TMEM254, NDC80, ESPL1, MGAT5B, TAFA2, PPP1R15A, TNFRSF9, EXO1, PDE1B, LIN7B, CKAP2, GDF3, ASCL1, SLC27A4, VSTM2B, TRPM4, SLC38A7, KIF2C, HINT3, RAB11FIP4, ZNF324, SIVA1, MN1, C10orf88, DHFR, AMPD3, PITPNM3, CENPU, FRY, FANCI, ITM2A, STOML1, KNL1, UST, H4C9, OTX2, LAMA1, EFHC1, SYT13, PTPRN, MAP7D2, ATP2B1, SEMA3C, SYP, PDGFC, RBP4, CRYBG3, TMEM178B, ARFGEF3, CAMSAP2, GRM7, ITGA3, FRMD4B, KCNK2, CAMK4, SCN2B, RAP1GAP, TMOD2, B3GNT7, LOC124906262, TIMM8A, TRIM47, CSMD2, MDFIC, DGKD, TOP6BL, LPA, IMPDH1, GINS3, UBE2C, MAPK9, ZEB2, TCF4, ABTB3, ADCYAP1, NECAP1, ARHGAP11B, SMC4, IQANK1, DUSP4, ZCCHC2, ANKH, PLS3, TRH, NEBL, TUNAR, DGKI, ELOVL4, HTR2A, ADAMTS5, ETS2, TCEAL7, NWD2, PIM3, CCDC152, PCDHB7, NSMF, RAB6D, ATRAID, PCDH11X, PALM2AKAP2, HDAC10, MVD, CPEB3, RCAN2, PABPC1L2A, CD55, CHRNA3, LDB3, CDC20, CNTLN, WDR76, ID3, NEIL3, COL3A1, PON2, REST, GPRIN3, ASIC2, FOXN4, GABRR1, TMEM243, GC, ARHGAP20, TTC9B, GABARAPL1, ADA2, DEPDC1, DEK, FABP7, PLOD2, C1QTNF4, CHRM2, CFAP54, CENPK, CENPW, THRB, TP53INP2, PCLAF, PDLIM3, OLIG1, MXRA5, NLRP2, NALCN, CERK, DUSP5, TRAPPC6B, A2M, TRA2A, HOXA5, KCNH1, CKS2, GADD45B, SYT15, MAP9, PPIAL4E, MAPK12, CSMD3, CRABP2, MET, NUTM2D, FGF12, ATP1A3, BUB1, MEIS3, PDE10A, DOCK3, ITGA7, SEMA7A, KSR2, PHF1, SYT5, PLIN2, EMP2, PJA2, NKX6-1, SPARC, KANK2, CELSR1, NTF3, SPTBN4, GRIN3A, MGAT4A, HOXA7, FAM135B, XPO6, PLEKHM3, TTC23, SULT4A1, SYN2, PRKCI, SNX18, ZFP36L1, LPCAT4, LOC102723564, MAP1LC3A, SBF1, SH3BGRL2, ARL4C, BICD2, EDIL3, LAMA3, EXOSC8, PLK1, CARTPT, CBX4, ITGB8, TAOK2, MNT, SLC9A6, SLC25A27, H3C2, IPO13, ST8SIA3, AURKB, TGFBI, FANCB, MGST1, STX1B, RAB11FIP3, OIP5, ELAVL2, CHSY3, PPFIA2, PDGFA, GPAT3, LOC124904094, MIGA1, THAP9, CHAT, PCDH7, NUSAP1, SLITRK4, PRPF19, VGF, HTN1, SERTM2, GIT1, LANCL1, SEZ6L, KIFC3, PLCH1, PREX1, NUP54, CENPV, B4GALT6, FGF9, KIF3C, ZNF90, CNTNAP3, HSPA12A, LUZP2, RNASEL, CENPF, CDKN2D, PITPNM2, PIGQ, RORB, CIP2A, H2AC17, GABRE, RNF150, AP1S3, CDC25C, DGKE, VAMP1, CRLF2, PDP2, MFSD11, SLIT2, ZNF860, MCM5, SGTB, PRKCB, DTL, PRR11, SDE2, RCCD1, JAKMIP1, AASS, HCN1, SEMA4F, EPB41L3, LOC124904607, GALNT18, GK5, ZNF66, HMGN2, FAXC, CDCA3, CPLX1, NRXN2, SLIT3, CAMK2N2, NTS, ANP32B, DDX50, CDCA4, HMGA2, ITM2C, NUP85, RAB40B, CEP85L, ACADSB, ACVR1C, ARHGEF10L, MID2, PAPPA2, FEN1
Column: 40246_2023_543_MOESM6_ESM.xlsx-ALS_sc-Disorder

Genes (612): ANKFN1, EPHA10, RBM47, TPM2, CACNG5, H2BC14, IFITM2, HSPB7, H4C5, OLFML3, FILIP1, PCDHGA11, NEUROD6, TM4SF1, ARX, RSPO2, SSPN, ACTL8, CDC20B, FEZF2, DMTN, ZMYND10, TPM1, SMAGP, H2AC15, CFAP45, HMX1, COL16A1, CP, SACK1H, COBLL1, LHX9, LRFN5, ARHGAP6, DRC7, FOXG1, ASPDH, EHD2, DUSP9, L1TD1, SCGN, IGSF11, TACC1, RBMS1, INHBA, SPMIP5, FNDC1, SMOC2, KCNE4, NRIP3, CLDN4, LSR, FAT3, PPP1R1B, COLEC11, CCNA1, RTP5, H2AC12, KEL, TNN, HOXD9, BGN, PRND, MAGEA2, WNT8B, NUPR1, MEOX2, BHLHE23, PCDHB5, PLSCR4, COL5A2, TFPI, ALKAL2, LHX2, GATA5, SLCO4A1, ACSS1, H3C4, IRS2, H4C3, WNT10B, ATP1A2, LMX1A, FGF17, WNT11, EMX2, RNF112, MT3, THBS1, PPFIBP2, SNAI1, TFAP2E, ASTN1, ARHGAP24, TRPM8, ADGRL4, ECEL1, NID2, ADAMTS8, IGSF1, RBMS3, ECSCR, ENG, NR3C1, WNT1, SEMA5A, EXOC3L2, COL3A1, CCN2, GALP, NRTN, SORCS2, CBFA2T3, S1PR5, BLACAT1, CAMK2D, NOTUM, TMIE, CA4, H4C4, MYH14, BDNF, FLRT3, H4C9, PDE2A, SGSM1, LIPH, ATP1A4, FGF8, CDC42EP5, F2RL2, CCK, IL31RA, MLPH, GDF10, CRLF1, DIRAS2, POSTN, KCTD12, LMO2, CHST8, FILIP1L, TLR4, P4HA3, TGFB1I1, H2BC8, PCDHGA8, MAB21L2, H2AC16, DIPK1C, PTPRB, H4C1, S1PR3, AKAP12, CRHR2, MYOCD, KDR, RHOJ, SLFN12, PRSS33, REM1, COL12A1, FBLN5, ARHGAP20, TMEM200B, LOC122319436, IGFBP6, CACNA1I, ITPRIPL2, ITM2A, IFI16, TICAM1, LRRC3B, ADAM33, IQANK1, H3C15, TMEM204, ECM1, COL1A2, COL6A2, AIF1, GDF7, H3C11, HOXD8, EMILIN2, AQP4, VWA5B2, RARB, STING1, DMRT3, H2BC3, H1-5, STON1-GTF2A1L, PLPP4, COL13A1, IGFN1, NKX2-3, IRF8, TAGLN, BARHL2, GLT8D2, GNG8, PODXL, RSPO1, CAVIN2, MASP1, INKA1, BCAN, NAPRT, FZD9, MME, AVPR1B, DMBX1, GPD1, ADAMTS1, SEZ6L, PMP22, ICAM1, ELFN2, CLDN3, SERPINE1, PAPSS2, PCOLCE2, H3-7, STARD8, CEMIP, LAMB1, ARHGAP15, KCNA5, OTX1, H2BC7, TRIM22, SEMA3C, PIEZO1, HOXA11, PDE3A, GCNT1, ATP2B2, CD248, ADGRB1, LOC124906092, RASGEF1C, NHLH2, SYT10, NT5E, H2BC11, LHX6, CHSY3, TMEM100, INPP4B, DRD5, CAV1, KIF19, LCP1, MMP10, PHYHIP, SP5, C10orf105, OSMR, COL4A6, NTF4, THBS2, DAB2, ALS2CL, FST, FLRT2, TGFBI, PDGFRA, MALT1, ARHGDIB, CFAP52, IL1RAP, CFAP77, CH25H, ANXA2, ERBB3, CHRNA4, CPO, GUCY1A2, RARG, UNC5A, ST8SIA4, GPR21, CFLAR, COLEC10, ALPK2, H2BC4, ALCAM, PTGER2, DMRTA1, RERG, HOXD10, DAAM2, HEY2, PLAU, H3C2, GPR50, SP140L, GRIP2, ITGB3, EMILIN1, H2AC17, IGSF10, FAM107A, PCDHGA3, UPK3BL2, STUM, ALOX15, FOXF2, MACROD2, CDH23, HRH2, ROR1, TNS2, MAEL, RD3, SAT1, TRH, AMBN, PCOLCE, NME3, TMEM119, ZCCHC24, AFP, PCDH17, SLFN12L, ARHGAP28, HYAL4, AVPR1A, H1-4, SOX8, OXTR, SNCB, HDC, IL12A, EDNRA, SLFN5, SAMD4A, NTN4, SCN5A, HFE, GRIK5, SGMS2, ITGB8, MPZ, ADAM9, INPP5D, IRF6, GASK1B, CD109, EOMES, SIX1, TEKT1, EPHA7, C1QL2, VAX1, JPH1, CSRP1, CLEC19A, NRROS, LOC124906740, DDR2, RASD2, PRR16, SLFN13, EMX1, MMEL1, FXYD1, LOC124906496, PLCH2, FCER1G, EPHX4, HACD4, KCNJ9, NKX6-2, MAGEA2B, UTS2B, CAVIN1, KCNMB1, EGFL6, GBP1, SLC17A7, TMEM132D, GULP1, H3C1, RAX, PCDH10, ZC3HAV1L, VRK2, KCTD19, PCDHB13, DES, H4C2, ADRA1B, TAFA1, NOS2, DCT, CNTN6, MPPED1, TRAF1, SIX3, CALCRL, BNC2, CALD1, H1-3, RRAS, MYH6, NTRK3, PDE1C, LIMA1, HSPA2, RBM20, BRINP2, ACCS, ARSJ, H2AC8, GALNT12, PRICKLE1, GABRD, HOXD3, CACNG1, RPL39L, NGF, LRRC2, CACNA1E, CALB2, CASP8, CDH11, MMP25, COPZ2, FEZF1, ANXA1, LAMA4, KANK4, SIM2, DDN, MLXIPL, GABRG1, DTX1, ADGRA2, H3C14, OTX2, GPX7, PLCG2, VWC2, SYT7, SLC38A5, FGF10, ROBO4, ITPRID1, SYNPO, SPAG6, LPL, SLC17A8, TMEM229B, SDC2, RHOXF1, UMODL1, ACE, ISLR, SACK1E, PHLDA2, DLEU7, ACTA2, LMOD1, MYOF, TENT5A, CCN4, NR2E1, ACTG2, ISLR2, SVEP1, NPR3, TGFBR3, ADM, TMEM26, HIC1, PTX3, IL11RA, GLIPR1, H4C8, H2AC4, MNX1, CDHR1, PCDHGA5, COL14A1, CPNE8, NGB, GABBR2, LHCGR, HOXD11, TMEM71, DLC1, SERHL2, DACT1, H2AC11, DMRTA2, MXRA5, ANGPTL1, SNAI2, CYBA, PCDHGB4, IP6K3, STAT6, NDP, SMIM5, HOXD4, COL5A1, LOX, BHLHE41, FAR2, OLFML1, PLXDC2, RIPK4, H3C10, IGSF21, TINCR, GCNT4, H2BC18, TWIST1, RAB26, ALDH1A2, PCDHGB5, RAP1GAP2, COL11A1, LEF1, MDGA2, COL24A1, PTPRT, COL1A1, PALMD, LPP, RASGRP3, PDE4D, NMRK2, DNAH2, LIMCH1, MRGPRF, OLFML2A, BMP5, TPBG, PCDH9, DNAJC15, ABCC8, FLNC, ELMOD1, P3H2, OLIG3, TJP3, FLI1, KIF6, GRIK1, PCDHB8, ELK3, RNF43, VGLL3, GJD2, IL2RB, PRRX1, CCNO, ROR2, H2AC14, FBN2, NTNG2, B3GALT2, S100A11, ARHGAP29, FLT1, TBR1, NKX2-2, NID1, FGF19, APLN, PDZRN3, METTL27, GRIK3, LGALS1, H3C8, SEMA3A, CRISPLD1, TPD52L1, LAMC3, NEUROD2, OLFML2B, CHD5, GMNC, CFAP144, NECTIN3, H2AC13, SFRP4, PRELP, LDLRAD4, CNN1, NRN1, GREM1, INSM2, LARGE2, HKDC1, EDN1, HPSE, SKOR1, OTOS, GDF6, MARVELD3, ATP8B3, DRD4, BCO1, PYCARD, TBX1, HLA-DMA, ETS1, FBN1
Column: 40246_2023_543_MOESM6_ESM.xlsx-ASD_nsc-Disorder

Genes (93): DIPK2B, PPDPFL, UPK3A, SOHLH1, H2BC7, HFE, SHD, ADM, MMP19, GXYLT2, CYP11A1, FRMPD3, ACMSD, PRRG2, ANO10, MPDZ, PYCR1, MYRFL, HTRA3, SCRN1, LOC124902807, NXN, SLC19A3, NPW, CTAG2, BAIAP2L1, CREB3L4, CHST8, DEGS2, PLAUR, TEX29, RPRM, ANKRD20A1, ZNF66, HAP1, TMEM232, ATP2B4, SULT2B1, ADAMTSL4, PTPRH, OR2J2, NOG, HLA-B, CYFIP1, LAMA2, HSFX4, MRM2, GRIN2D, PDLIM1, BSPRY, SAMD3, SIPA1L3, TMEM91, DLK1, IFIT1, KRT18, MCHR1, GIPR, CDCA7L, CD79B, MSH4, RSKR, CFAP43, EBLN2, FUT1, LRP5, ANO3, CACNG5, HLA-C, ZNF620, CYP4Z1, VWA7, CNN2, CTXN3, NGF, CBLN1, HSFX3, CPT2, HMX1, TINCR, KLHL41, SYNC, CDKN1C, PSG6, PRXL2A, CREB3L1, CCDC179, DIRAS3, C6orf118, NRM, HPN, ARHGAP36, GNG4
Column: 40246_2023_543_MOESM6_ESM.xlsx-E_dc-Disorder

Genes (59): CACYBP, RPS12, HAPLN2, RPL35, IQCN, DNAJB4, CRYAB, HSPA8, HSPA1B, TXNIP, LSR, TPT1, LOC124906791, MARCKSL1, SOD1, ELMO3, HSPA1A, SLC2A14, SYNPO2L, ADAMTSL4, DNAJA1, YWHAZ, PEG10, TTLL6, LPIN3, HSPH1, FTL, DYNLL1, EEF1A1, BAG3, LRRTM2, NKRF, NAP1L3, COX7C, H2AZ1, H4C4, PRKG1, ACR, PGK1, HSPA4L, HSPD1, EFS, PLCG2, ZNF517, HSP90AA1, SELENOT, PNMA8A, LDHA, GBX2, ARL6IP1, SESN3, PTP4A1, SLC5A3, HSPB1, HSPE1, RNF212, PTGES3, RTP5, EIF1AX
Column: 40246_2023_543_MOESM6_ESM.xlsx-E_na-Disorder

Genes (482): TUBA1C, TSPAN7, ETNK1, POLR2K, PNMA8A, IFI6, DNAJA1, KIT, OGFRL1, HSPA1B, KCTD12, ATP1B2, HAPLN1, AOPEP, TTC33, UBE2K, MAL2, RAB2A, PDP1, ARL2BP, TSPYL4, SOD1, MARCKS, ISCA1, SCG2, FTCD, FSTL5, MOCS2, SLC6A1, GMIP, ATP5MJ, TMPRSS9, PTP4A2, KCNH5, H2AZ2, SARDH, GMFB, B3GALT2, SPRED1, PPP3R1, H3-3A, CALM1, CLIP3, RAB27B, RNF11, DYSF, HSPA8, COX7C, VSIG10L2, EPM2AIP1, PJA2, SNRPB2, PCDH20, TMEM170B, CYP2D7, PGAP4, H4C12, UBE2N, NECAP1, MOAP1, COL22A1, MRFAP1, SHOC2, KIF26A, MTURN, BTNL9, HPCAL4, NOXA1, PGM2L1, NFIL3, HSPA5, IFITM10, TGOLN2, PURB, DCP2, MAP1B, SC5D, FEM1B, RPL5, CNTNAP2, HINT3, DSTN, LGR6, MRI1, GPRIN3, ACP1, PHYHIPL, LOC124906869, TUBB, NGRN, SYT11, PCYOX1, DYNLL1, DYNLL2, PEG10, LOC124906399, ELOA2, CCL3, PCNP, SYT4, TRPM4, THEMIS2, YWHAG, BNIP3L, SLITRK4, ATP1B1, ZMAT3, PYGO1, BACH1, AIDA, CAMK4, XK, AKR7A3, TCEAL8, CDC42SE2, FABP7, LIN7C, TLCD4, GPR12, COL28A1, GNG3, TSLIG3B, LEPROTL1, USP17L22, NUDT11, GNG4, SFRP1, ABHD13, TSPYL1, RPL15, RLIM, ADRA1A, RPL14, SARAF, KLHL11, PEBP1, COA7, CSRNP3, ANKRD46, ITM2B, NSG2, RPL23A, LYPD6, GLO1, KIAA1143, DMAC1, ATXN7L3B, UGCG, RRAGA, RAB3B, C5orf24, VCPIP1, ZNF770, PRNP, TMED7, CAMK2N1, RASAL1, RAB5B, ANOS1, PRKAR2B, PDZD11, PRKACB, LDHA, RFK, LSAMP, NDNF, MICALL2, KBTBD7, VSNL1, YWHAB, DNAJB9, TMOD2, COXFA4, RAC1, DUSP19, BAG4, ARF1, NEXMIF, HOPX, CDC50A, PNMA8C, UBB, ABHD11, LOC124906791, MYL12B, PPM1L, ATMIN, NKAIN3, HSPA13, UBE2V2, ANKRD50, SOHLH1, GPR78, CHMP4B, FGF10, THAP2, GUCY1A1, MUC5B, PPP1R2B, ARLN, MMGT1, MZT1, MTPN, SEPHS2, PPP1CB, SLC38A2, C2orf69, BTF3, HACD3, H1-2, ARHGAP42, CFAP97, MAP1LC3B, RPS23, SESN3, HTR2A, SYT16, SPCS3, RANBP6, MYL5, BBS10, MAPK1, SCOC, H4C3, UBQLN2, SRP9, PDE6B, ZBTB33, PCDH18, RTN1, RPL26, MDH1, HSP90AA1, USP27X, TMEM47, SELENOI, ST8SIA3, PDXP, ATP6V0C, SVIP, FBXO45, RAB39B, WDR82, ALCAM, NAPB, METRN, CRHR2, OAT, DIRAS2, PAFAH1B2, FHAD1, GCNT2, CREG2, ARL4A, MAPRE2, CHIC1, RPL7, RAB1A, CLU, ZCCHC12, CCNI, DDAH1, RPS17, RAB22A, MAP4, VDAC1, PPP2CB, PKP2, VMA21, B4GAT1, PTGER3, GABARAPL2, FUT9, PROX1, YWHAH, KRAS, HTATSF1, RTN3, IL6ST, PGRMC1, GABRA4, REEP5, SRRM3, RTN4, SERINC1, AP5M1, CPZ, SYN1, SHB, H1-0, SNX10, DPP7, IFIT5, SYCE1, BEX1, PLPPR4, ANAPC13, RAB3A, RAP2A, LYPD6B, YWHAE, GDE1, SCAMP1, TUBA1B, PCP4, HSD17B12, CDKN1B, GPC1, ATP6V1C1, LANCL1, GABRG1, EIF1AX, ALG10B, PTP4A1, NDUFA6, RPL38, CACYBP, SRP14, AMIGO1, NUFIP2, PGAM1, SRXN1, TMEM167A, DPYSL2, GABRA2, TPT1, UHMK1, MET, VAT1L, INSIG2, PGLYRP1, CHRDL1, SMIM13, GDA, HSPA1A, CFAP74, SLC25A4, MRPS6, PLCXD3, DYNLT3, NCEH1, SSTR4, YPEL5, RAB3C, MLLT11, SCG3, ARL6IP5, SAMD8, AKAP5, COX17, UQCR10, RTL1, CTXND1, FKBP1C, GAPDH, NUDT3, TUBB4A, CNIH1, SUB1, PFN2, RAN, RIN1, CBX5, PCP4L1, ATP6V1A, GAD2, MAPK1IP1L, NXPH1, WASF3, MYBPH, TERF2IP, STAT1, MOSMO, HACD2, NR2F2, SYNPR, NAP1L5, WBP2, EID1, KBTBD6, YWHAZ, PGAM4, RGS5, AK4, MAGEH1, ESYT1, TOMM20, PNMA2, COL23A1, ARPP19, ARL6IP1, GREM2, UQCRB, ZBTB8B, FXYD6, LAMTOR3, CLXN, RTL8C, STRA6, CALB2, NUCKS1, SERTM1, ZNF608, TMEM33, RPS20, CD59, HIGD1A, SELENOT, HR, ERBB4, TMEM35A, SAP18, HSPB1, ARL8B, BPNT2, GHITM, SNX3, NUDT21, UFM1, SKA2, RPL36AL, ATP6AP2, SLC9A6, LGALSL, IGF1, TMEM106B, EEF1A1, PARM1, TMEM59, GABRA1, SCRN1, BEX4, LMO3, HSPA6, TIMP2, ZYG11B, CFL1, NAP1L2, CCDC61, RPL6, VCAN, PKIA, PSD3, RCAN2, CXCL14, H2AC8, ARL4C, LOC124905687, NDUFAF4, HNRNPUL2, GPM6A, ATP6V1G2, NAP1L3, VTA1, INPP5D, CHGA, PAIP2B, TBC1D10C, GNG2, TMBIM6, NDN, AP1S2, DNAJB4, NDUFA5, TSHZ2, VAMP2, PALD1, RSL24D1, RPS4X, BEX2, CALM3, RPL36, MYO9B, SLC5A3, NKPD1, SNAP25, ATP6V1E1, GNAS, COX6A1, PTER, RPS6, SOD2
Column: 40246_2023_543_MOESM6_ESM.xlsx-E_nc-Disorder

Paper: PMC10594789 (part 1 of 4)
